Paper: PMC7131892 (part 101 of 222)
Gene lists read by software from the paper's tables and supplementary files (Rummagene). Names were converted to human gene symbols, whatever the organism studied; row order is not kept.

Column: NIHMS1554664-supplement-Sup_DataSet_4.xlsx-GO_BD_AB-Unnamed_269
Genes (26): BLM, BOC, BRAF, CFL2, CTDNEP1, CYP3A4, EPHA2, F2R, FBXO43, HINFP, KIF20B, MAFK, MTCL3, MTSS1, NMUR1, NR1D2, NSMCE3, PER1, RAB31, RABGAP1L, RSAD2, SERPINF1, SPRED2, STK11IP, TGFB1I1, VAV1

Column: NIHMS1554664-supplement-Sup_DataSet_4.xlsx-GO_BD_AB-Unnamed_270
Genes (27): ARNT2, CALM1, CCN1, CPTP, GFM1, HK3, HSF1, IL6ST, KCNB1, LANCL2, MEGF10, MYO1D, NKD1, NSMCE2, P2RY6, PAPSS2, PENK, PIK3R1, PKNOX2, PRKCE, RASGRP3, SLC17A8, SLC22A6, SNCA, SOD1, TRAF6, ZNF365

Column: NIHMS1554664-supplement-Sup_DataSet_4.xlsx-GO_BD_AB-Unnamed_271
Genes (27): ANKLE2, ATL1, BUB1B, CAMTA1, CAPS2, CDK5R2, CLTC, CXCL14, EVI5L, F5, IRGM, KDF1, NAGS, OLA1, OVOL1, PAM, PDE4B, PLK2, PUM1, RAB11B, RAB3B, RANBP2, SCAMP5, TSC1, USF1, WBP2, XCL1

Column: NIHMS1554664-supplement-Sup_DataSet_4.xlsx-GO_BD_AB-Unnamed_272
Genes (27): ALOX15, APOA2, ARHGEF19, ARRB2, ASAP1, ATP6V1E2, CAPZA2, CIRSR, DYNLT1, GBA1, HSF1, IGFBP3, MX1, OR5T1, PDE6G, PLN, PRNP, RAB24, SFN, SP3, SREBF2, SSTR4, SYNPO2L, TNIP1, TUT4, WIPF2, XCL2

Column: NIHMS1554664-supplement-Sup_DataSet_4.xlsx-GO_BD_AB-Unnamed_273
Genes (27): ADPRHL1, ADRA1D, AMIGO1, ARL13B, BBS7, BIN3, C5AR2, CASP9, CDC25C, CHMP4A, CIDEA, EIF4A3, ENC1, EPHA1, FGF19, GP1BB, KCNRG, LHX9, MCPH1, MYO1A, PPP1R42, RELA, SIGIRR, SIM2, SIPA1, SYTL1, ZFP36L1

Column: NIHMS1554664-supplement-Sup_DataSet_4.xlsx-GO_BD_AB-Unnamed_274
Genes (26): ANXA1, ARC, ATP4B, BMAL1, CDKL2, CRK, CSNK1D, DOK2, EIF2AK3, ESRRA, GRK1, GTF3C5, HBE1, MEX3C, NPM2, NPR1, NT5DC1, PIP5K1A, PRKAA2, RGL1, SCUBE1, SLC9A9, TACC1, THY1, TLN2, VDAC1

Column: NIHMS1554664-supplement-Sup_DataSet_4.xlsx-GO_BD_AB-Unnamed_275
Genes (26): ADIPOR1, ANKRD1, AP1G2, AZU1, BCR, CCNB1, CD247, CSRNP3, FGD5, GOLGA4, HAAO, HAUS6, HAVCR2, HBD, HES3, IGFBP4, KCNIP1, KDM4D, METRNL, MYO5B, PINK1, POC1B, RAC3, SACK1A, SEMA6C, SYNPO

Column: NIHMS1554664-supplement-Sup_DataSet_4.xlsx-GO_BD_AB-Unnamed_276
Genes (26): CD36, CDK7, CDKN2B, CNGB3, CORO6, FBXW5, GBA1, HPGDS, IFNA14, IQSEC1, KCNA4, NEDD1, NTMT1, PDE2A, PGLYRP3, PPP1R27, PRDM15, PROM2, RAB13, RCAN2, RYR3, SNTB1, STAT5B, TNFRSF4, VAMP2, VAX1

Column: NIHMS1554664-supplement-Sup_DataSet_4.xlsx-GO_BD_AB-Unnamed_277
Genes (26): AKT1, C1QTNF5, CD180, CD3E, CDKN2A, CYP11B2, DAPK3, HILPDA, HYAL3, IFNA13, INSR, KCNK4, LCK, M1AP, MTHFD2L, NAE1, NHERF4, PTPRN2, RAX2, RITA1, S100A8, SLC39A12, STXBP5L, SYNPO2, TCF7L2, TNFRSF18

Column: NIHMS1554664-supplement-Sup_DataSet_4.xlsx-GO_BD_AB-Unnamed_278
Genes (26): ABCG1, ADAM12, AKIRIN2, ALOXE3, ANKLE1, ARHGEF19, CAV3, EIF2B5, GAS2, HPGD, IFNA17, INS, IRAK2, KCNK18, MFN1, MOBP, NPAS4, PDE3A, PP2D1, RASA2, S100A7, SHC3, SNTG2, TCHP, TGM2, TLR5

Column: NIHMS1554664-supplement-Sup_DataSet_4.xlsx-GO_BD_AB-Unnamed_279
Genes (24): ADCY5, BRCA2, CAVIN2, CELSR2, CHP1, CORO1B, DDIT3, EFNA3, ELOVL7, GALR2, GIMAP8, GNAQ, KASH5, LYN, MAP3K7, PAK1, PKNOX1, PLSCR3, PPP1R2, PTPN11, PTPN22, RACK1, TBCK, TCF7L2

Column: NIHMS1554664-supplement-Sup_DataSet_4.xlsx-GO_BD_AB-Unnamed_280
Genes (23): AGT, BNIP2, CFL1, CXCL13, GATA2, GPX3, IQGAP2, ITGB2, LYST, MYL1, NDNF, PALM3, PTP4A3, PTPRJ, RACGAP1, ROCK2, RPS3, SLC25A18, SMAD2, STARD4, TAGLN, TLR5, WNT9A

Column: NIHMS1554664-supplement-Sup_DataSet_4.xlsx-GO_BD_AB-Unnamed_281
Genes (26): ALOX12B, ATP6V1C2, BBS4, CD3G, CHEK1, CMPK2, CNR2, DHX9, DOC2B, DUSP8, FOSL1, GDF7, H2AX, ITGB3, JPH2, KCTD11, NUDT4, OTOP3, PAK1, PTK2, RAB33B, RASA1, SERINC5, SSH3, SYCE2, TIAM1

Column: NIHMS1554664-supplement-Sup_DataSet_4.xlsx-GO_BD_AB-Unnamed_282
Genes (23): ABLIM3, ACKR3, BBS10, CDC73, CDCA2, CHRNB2, CLIC4, DIXDC1, FABP5, FIS1, GPRC6A, HTR2B, LITAF, MEIOB, MKX, NLRC5, NOC2L, NR2F1, PDE6D, RPS27A, RPS3, SLC8A1, SUCLG2

Column: NIHMS1554664-supplement-Sup_DataSet_4.xlsx-GO_BD_AB-Unnamed_283
Genes (23): CCDC66, CHRM5, CNTN4, DGKI, DVL3, ETV4, FEZ1, GTPBP2, HAP1, IGF2BP3, ITGB1, KATNB1, LRP5, NEK7, NUGGC, OTOP2, PGAM2, PSD2, RAB5A, RAC3, TUT4, VSTM5, XRCC6

Column: NIHMS1554664-supplement-Sup_DataSet_4.xlsx-GO_BD_AB-Unnamed_284
Genes (24): ACKR2, AGAP1, CLOCK, CTF1, DAG1, FER, GFRA3, GPNMB, IKZF3, KIFC3, MIF, MME, MYPOP, MYRIP, NT5C1B, OR56A4, RBMS3, RND1, S100A14, SELP, SYK, TAOK2, TMEM64, WNT4

Column: NIHMS1554664-supplement-Sup_DataSet_4.xlsx-GO_BD_AB-Unnamed_285
Genes (24): ADCY6, ANXA1, ARID5B, BBS12, BICD1, CD55, CSNK1D, FBP1, FOXC2, GABARAP, GRHL3, HFM1, INPP5J, ITGA9, KCTD7, RAB43, RAC1, RASGEF1C, SCN5A, SPTBN2, TAF6L, TIRAP, TMEM108, TRPV1

Column: NIHMS1554664-supplement-Sup_DataSet_4.xlsx-GO_BD_AB-Unnamed_286
Genes (24): ADRA2A, ATP2A2, BLM, BOC, BRK1, CDH2, CPAP, F11R, F2R, FGD2, HAVCR2, HDAC2, IL6, KCNJ12, MRTFB, MYO1H, PDCD4, PEF1, PEX19, PGM2L1, RAB37, SNCA, SOX11, TBCD

Column: NIHMS1554664-supplement-Sup_DataSet_4.xlsx-GO_BD_AB-Unnamed_287
Genes (23): ACSM6, AGTR1, AKAP13, ATF3, CD226, CD36, CEP131, CMKLR1, CNGA1, GATA4, HACD1, HAUS1, IL18, KCNK12, MSX1, MYO1D, PPP1CC, RAPGEF6, SFRP2, SRC, TGIF1, TIAM2, USH1G

Column: NIHMS1554664-supplement-Sup_DataSet_4.xlsx-GO_BD_AB-Unnamed_288
Genes (23): AKAP6, ARHGAP27, BICD1, CAPN2, DENND2A, GLRA3, IL10, KCND2, KRT19, LACRT, LIPC, MAGI2, NDN, NHLH2, NPPA, PELI1, PFN4, RHOD, SLIT2, SMAD4, SPC25, STK39, TGFA

Column: NIHMS1554664-supplement-Sup_DataSet_4.xlsx-GO_BD_AB-Unnamed_289
Genes (23): C5AR1, CACUL1, CALM1, CDK4, CDK5R1, CHP1, DOCK5, DRD1, EPHA5, GLRA1, GPT2, HOMER1, IL36A, JUN, LURAP1, NEUROD1, RGS12, SGO2, SLC35D3, TBC1D10C, TPGS1, TRIM36, TUBB8B

Column: NIHMS1554664-supplement-Sup_DataSet_4.xlsx-GO_BD_AB-Unnamed_290
Genes (23): ABAT, ABR, AVPR1A, C9orf72, CETN3, CLASP2, DUSP28, EDNRB, EPS8L2, G3BP1, GMPPB, H3-3A, IL36RN, MBNL1, MCTP1, MVB12A, PDE3B, PIK3R1, RCSD1, SHPK, SLC24A3, SOX12, TLN2

Column: NIHMS1554664-supplement-Sup_DataSet_4.xlsx-GO_BD_AB-Unnamed_291
Genes (22): ARHGAP35, ASPG, CARD16, CXCL14, DCDC2, DUSP29, ELANE, GJA1, HNRNPU, HRAS, IL6, KLF4, MC5R, PAWR, PGLYRP4, PLK4, RP1L1, SCN10A, SHC3, SPICE1, SYNPO, ZBTB7A

Column: NIHMS1554664-supplement-Sup_DataSet_4.xlsx-GO_BD_AB-Unnamed_292
Genes (22): ADH5, ADORA1, BMP8A, COXFA4L2, CRIP1, DAAM2, FLII, GATA2, GNG12, IL10, LECT2, PRKACB, PTPRT, RAB1B, RANBP2, RIMKLB, RRP1B, SPDYA, SPHK1, TLR4, USP6NL, UTRN

Column: NIHMS1554664-supplement-Sup_DataSet_4.xlsx-GO_BD_AB-Unnamed_293
Genes (23): ACSM1, ARID3B, ARL10, BTBD9, CAMK2G, DNAAF1, GFRA3, IL33, KCNQ5, KLF4, MAP9, MYOZ1, NME7, PLCG2, PTPN1, PTPRK, RIMS2, RND1, RSPO3, SIPA1, SPTA1, UCHL1, VAV2

Column: NIHMS1554664-supplement-Sup_DataSet_4.xlsx-GO_BD_AB-Unnamed_294
Genes (23): ACTG1, BANK1, CAPZA3, CERS1, CORO1B, CTR9, DAB2IP, DTL, EGFR, GPSM1, GRIN1, HEYL, IRF4, LDHC, NKAIN3, PAK1, PLA2G7, PPP1R26, RAB6A, RANBP3L, SORBS2, WNT3A, ZFPM1

Column: NIHMS1554664-supplement-Sup_DataSet_4.xlsx-GO_BD_AB-Unnamed_295
Genes (23): AQP1, ARL4D, BCL2L11, C10orf71, CCSAP, CFL1, CSF1, CXADR, DOK2, DVL3, FOXS1, GPX4, IGFBP1, JTB, MRTFA, NCAM1, NIPBL, PPP1R42, RIPK1, SGMS1, SLC36A3, SLC51A, TLR4

Column: NIHMS1554664-supplement-Sup_DataSet_4.xlsx-GO_BD_AB-Unnamed_296
Genes (23): ABLIM3, CARD16, CDC42EP2, CEP170, CHODL, CHRNB3, DRD1, GPD1, H2AZ1, NR5A1, PLEC, PPTC7, RACGAP1, SKA1, SLC25A46, SLC36A2, THY1, TLR2, TMEM150C, TSHZ1, TUBB6, UCN3, VLDLR

Column: NIHMS1554664-supplement-Sup_DataSet_4.xlsx-GO_BD_AB-Unnamed_297
Genes (23): ARRB1, BHLHA15, CHRNA6, CHUK, DIRAS1, EPHB1, GPT, HAND2, HTT, IGSF22, KCNK18, MC1R, MUC6, NFIB, PEAK1, PIH1D2, PLAA, PRDM9, PSEN2, SLC16A1, TBC1D24, TTN, ZNF746

Column: NIHMS1554664-supplement-Sup_DataSet_4.xlsx-GO_BD_AB-Unnamed_298
Genes (23): CALM2, CYP4F2, DDN, GPR62, GTF2H5, HCLS1, ITGA2, JUP, KLRK1, LRGUK, LRRC32, OR13F1, PIM1, PPEF2, PTTG1, RHOG, RILPL2, RSPO2, SFI1, SHC3, SRR, TTN, WNT4

Column: NIHMS1554664-supplement-Sup_DataSet_4.xlsx-GO_BD_AB-Unnamed_299
Genes (21): CDC42EP3, CHMP4C, CHP1, CYP4F12, DYNC1LI1, EPS8, GGT6, GPR3, HAP1, NEB, NOTCH1, PDSS2, PRR14, SOX2, SPAG17, STYX, SULF1, TIAM1, TLR2, TNFRSF25, TUBAL3

Column: NIHMS1554664-supplement-Sup_DataSet_4.xlsx-GO_BD_AB-Unnamed_300
Genes (22): BICD1, CTNNA3, DDIT4, DDX60, EEF1A1, FMN2, GALR2, IRGM, KCNJ11, KRT16, MGARP, NRG1, NUDT16, PLK2, PLXNB1, RAD21, SOX17, SPTBN2, TCF7L2, TUFM, VAX1, ZBTB2

Column: NIHMS1554664-supplement-Sup_DataSet_4.xlsx-GO_BD_AB-Unnamed_301
Genes (22): ACOX2, BOD1, CALM1, CYP4A11, DRD2, FHL3, GFRA1, GIMAP7, LILRA2, MAFA, MMP14, MYO1H, NRG1, PLAG1, SAA4, SASS6, SLC24A5, SLC37A4, SPRY1, SUN1, YAP1, ZHX1

Column: NIHMS1554664-supplement-Sup_DataSet_4.xlsx-GO_BD_AB-Unnamed_302
Genes (22): APPL1, CASP1, FDX1, FZD1, GRIK4, GTF2A1, HAUS6, HYDIN, MIF, MTOR, NKAIN2, PRKAR1B, PTPRJ, RAB39A, RABGAP1L, RANBP3L, SH3PXD2B, SLC8A1, SMTN, STAT3, WASHC5, ZBTB20

Column: NIHMS1554664-supplement-Sup_DataSet_4.xlsx-GO_BD_AB-Unnamed_303
Genes (22): ABRAXAS2, BRAF, CASP1, CEP78, CIITA, CREB3L2, DYRK1A, F2RL1, FARP1, GSTM4, INPP5F, KIT, MAP2K5, MICU2, MSRA, NCAM1, PLCB3, POTEE, PTGDR2, SLC4A5, SPATA32, UGT1A1

Column: NIHMS1554664-supplement-Sup_DataSet_4.xlsx-GO_BD_AB-Unnamed_304
Genes (21): ADPRHL1, ARL14, CATSPER4, CCDC81, CEP57, DRC1, FEZ1, FMNL1, GRIN2A, LATS2, NANOS1, PAQR5, PLA2G4F, RICTOR, SKI, STYXL2, TAF3, THBS1, TICAM2, TSHZ2, YES1

Column: NIHMS1554664-supplement-Sup_DataSet_4.xlsx-GO_BD_AB-Unnamed_305
Genes (22): ADCY3, ADRA2C, ADRB3, ADSS1, CHST14, COXFA4, DIXDC1, DNAH3, DUSP2, MAPKBP1, MRAS, MYO1D, NDN, PLPP4, RABGEF1, SEPTIN1, SOHLH1, STXBP5, TIRAP, TMEM135, TNFRSF6B, TTC12

Column: NIHMS1554664-supplement-Sup_DataSet_4.xlsx-GO_BD_AB-Unnamed_306
Genes (22): CACNA1H, CCDC15, CLDN4, DRD1, EIF2S3B, FBXW5, FGD5, FOXO1, GOT1L1, INPP5B, LYN, MAFA, METTL3, MSTN, NCK1, NDEL1, PAXBP1, PFN4, PPM1B, PRKN, TAGAP, VEGFC

Column: NIHMS1554664-supplement-Sup_DataSet_4.xlsx-GO_BD_AB-Unnamed_307
Genes (21): ABTB2, CCIN, CDC25C, CHEK1, CIB1, CYP1B1, DLC1, FASN, FER, FLCN, MAB21L1, MARF1, PAWR, SCN8A, SERPINA3, SOX1, STARD9, TMEM225, TNNI1, UBC, USP8

Column: NIHMS1554664-supplement-Sup_DataSet_4.xlsx-GO_BD_AB-Unnamed_308
Genes (21): ALDH1A1, CNEP1R1, CSNK1G3, ELMO1, FEZ1, JAM3, MRTFB, MYOZ1, NKX2-5, NPY2R, PEX11A, POTEF, PPP1R9A, PTPRO, RAP2B, S100B, SCARB2, SEMA7A, SLC22A4, TPPP3, UGP2

Column: NIHMS1554664-supplement-Sup_DataSet_4.xlsx-GO_BD_AB-Unnamed_309
Genes (21): CAPZA3, CCT5, FIGLA, GAPVD1, HERC5, LEF1, MC2R, NANP, NF2, NOLC1, PLK1, PLPP6, PLPP7, POU4F2, PSD3, PTPRO, RSPH1, SLC22A5, SRPRA, TRPV1, USF1

Column: NIHMS1554664-supplement-Sup_DataSet_4.xlsx-GO_BD_AB-Unnamed_310
Genes (21): ARHGAP12, ASCL2, DPYSL4, ELOVL6, FSCN2, GBP6, GRID2, IGSF22, IL21, LMNA, NF1, PCNT, PINK1, PRKG1, RB1, RILPL2, SACM1L, SLC28A3, SMAD3, TERB2, WHAMM

Column: NIHMS1554664-supplement-Sup_DataSet_4.xlsx-GO_BD_AB-Unnamed_311
Genes (21): ADAM8, CFAP157, FOXL2, IFNAR2, LEF1, MAPT, MEI1, METTL21C, MX2, MYL11, MYL3, PFKFB3, POTEI, SCLT1, SLC9A8, TCF7L1, TIAM1, TRDN, TTC8, UBXN2B, UGT1A6

Column: NIHMS1554664-supplement-Sup_DataSet_4.xlsx-GO_BD_AB-Unnamed_312
Genes (21): ACSM5, ADAM17, BICD1, BRSK1, CD3D, ESPN, FOXH1, GNG2, GOLGA2, GRIA4, GRXCR1, KEL, LUM, PLA2G1B, POU3F2, RAB11FIP1, SIGLEC15, SSTR1, SV2A, TSC1, USH1G

Column: NIHMS1554664-supplement-Sup_DataSet_4.xlsx-GO_BD_AB-Unnamed_313
Genes (21): ADIPOR1, BPIFA1, CCL28, CPAP, ELFN1, ESR2, HHEX, IGF2, MAML1, NDEL1, NEB, PCLO, PDE6D, PGK2, PML, SHTN1, SRC, TAOK1, TPM4, TUBA8, WT1

Column: NIHMS1554664-supplement-Sup_DataSet_4.xlsx-GO_BD_AB-Unnamed_314
Genes (21): ABHD2, AXL, CALM3, CDT1, DAB2, FHL3, FURIN, GFRA1, HAS2, KLHL17, LMNA, MZT2B, NPHS1, NRG1, PDE2A, PPP1R3E, SGSM1, STING1, WWP2, ZFP90, ZNF675

Column: NIHMS1554664-supplement-Sup_DataSet_4.xlsx-GO_BD_AB-Unnamed_315
Genes (21): BRSK1, CCT8L2, DAPK3, FEZF2, HAUS1, HSF1, IQGAP1, KASH5, KIT, KRT1, KYAT1, MAPT, NEXN, NR4A2, NTRK3, PGAM5, RFLNB, SEPTIN9, SLC22A5, TBC1D21, TMEM201

Column: NIHMS1554664-supplement-Sup_DataSet_4.xlsx-GO_BD_AB-Unnamed_316
Genes (21): CMTM7, CNGA1, CRK, CTNNB1, DGKI, HRNR, IGSF8, INSR, LRRK2, MIS12, MIXL1, MT1X, NLRC5, NT5C1B-RDH14, OTULIN, POC5, RACGAP1, SEPTIN5, SHC1, SMTN, TGFB1I1

Column: NIHMS1554664-supplement-Sup_DataSet_4.xlsx-GO_BD_AB-Unnamed_317
Genes (20): ATL3, BPIFA1, BRAF, CCDC78, CETN3, CHP1, CLDN5, FCRL3, IRF7, IRF8, LRRK1, MAJIN, MYBPC1, NEDD8-MDP1, PAFAH1B2, PGAM1, SEMA3D, STK39, TBC1D2B, VANGL2

Column: NIHMS1554664-supplement-Sup_DataSet_4.xlsx-GO_BD_AB-Unnamed_318
Genes (21): ADCYAP1, ADSS1, ATF3, CCNF, DSEL, FMNL2, H3-4, HNRNPU, ING2, P2RX2, POU6F1, ROBO3, S100A4, SH2B2, SLC5A3, SP1, STK39, TBC1D16, THTPA, TNIK, ZNF287

Column: NIHMS1554664-supplement-Sup_DataSet_4.xlsx-GO_BD_AB-Unnamed_319
Genes (20): ADCYAP1, ADRB3, ANGPT1, BDKRB2, CAPN2, CHTF8, DLL1, EVL, KNTC1, MLST8, NOS1AP, NPC1, NRG2, PAH, PBX1, PRKAA2, RAB11B, RANBP2, SQSTM1, WNT7A

Column: NIHMS1554664-supplement-Sup_DataSet_4.xlsx-GO_BD_AB-Unnamed_320
Genes (20): APCDD1, ARL15, ARRB2, ASIC3, DISC1, GATA6, GATM, LDB1, LRRK2, MAML1, MFF, MYO18A, PPP1R9A, PRKCA, RHOH, SCGB1D1, SEPTIN9, SGCB, SNAI3, SPMIP4

Column: NIHMS1554664-supplement-Sup_DataSet_4.xlsx-GO_BD_AB-Unnamed_321
Genes (20): AKT1, ARRB2, AXIN2, BPGM, CCDC8, CEP112, DKK2, FGF17, HRH1, IL12A, KCNU1, MYBL1, PDE6G, PFN3, SRSF2, TRIM46, WNT3A, XIRP2, ZNF74, ZNF830

Column: NIHMS1554664-supplement-Sup_DataSet_4.xlsx-GO_BD_AB-Unnamed_322
Genes (20): ADA, AGXT, CARM1, CCSAP, CENPX, CLASP2, DBF4B, ENAH, GIGYF2, MOV10, MYO6, MYT1L, PDLIM5, PRKG1, RGL4, RGS14, ROR1, SMAD4, SOX14, VAMP2

Column: NIHMS1554664-supplement-Sup_DataSet_4.xlsx-GO_BD_AB-Unnamed_323
Genes (20): ABR, AQP1, C10orf90, CARNS1, CCIN, CXADR, DRG1, GRIA1, HTT, MRTFA, P2RY1, POTEJ, RACGAP1, RXRG, SOD1, SPICE1, STAT2, TBC1D10B, TEAD1, TMOD4

Column: NIHMS1554664-supplement-Sup_DataSet_4.xlsx-GO_BD_AB-Unnamed_324
Genes (20): ATP5PO, ATXN7, BMP10, CAMK2N1, CYP7B1, EPHB1, GMFB, INSR, ITGAM, MITF, MYO5A, NF2, NLRP12, NR1I3, PLEKHM1, PTGIR, PTK2, SRL, TMEM237, TSEN2

Column: NIHMS1554664-supplement-Sup_DataSet_4.xlsx-GO_BD_AB-Unnamed_325
Genes (19): ABL2, ACSM6, ARL17A, CFAP100, COL6A3, EPHA2, ERCC6, FSCN2, FZD7, GPS1, HELT, KIF5A, MAPKAPK2, PLCG2, SLC16A1, SVIL, SYCE1, TAS1R3, TRAPPC10

Column: NIHMS1554664-supplement-Sup_DataSet_4.xlsx-GO_BD_AB-Unnamed_326
Genes (20): ADRA1B, ATP6V1E2, BCL10, CSPG4, CXCL13, DUSP19, ESPN, GNAQ, GPX1, KLHL27, LIMS1, LMOD1, LPAR1, MESP2, NME6, RORC, SEPTIN10, SPRY1, VAV2, VPS37A

Column: NIHMS1554664-supplement-Sup_DataSet_4.xlsx-GO_BD_AB-Unnamed_327
Genes (20): ADAM15, CCT8, EOMES, FOS, KLHL17, LPL, MIB2, MTBP, PDE2A, PDLIM5, PLN, PLSCR1, POC1A, RASA4B, SLC10A5, SPTBN4, TIAM1, TLR9, WIF1, XCL1

Column: NIHMS1554664-supplement-Sup_DataSet_4.xlsx-GO_BD_AB-Unnamed_328
Genes (19): ACSF3, AQP1, ARL4C, ARNT, CCNYL1, FGF18, MAP9, MTF1, MYO5A, PARP1, PDE3A, RALGAPB, RINL, RYR2, S1PR1, SHC1, TBC1D31, TCF23, TIAM1

Column: NIHMS1554664-supplement-Sup_DataSet_4.xlsx-GO_BD_AB-Unnamed_329
Genes (20): ASIC5, ATP1A1, BGLAP, CALM1, FGFR4, GHRL, HEYL, HSPD1, MOS, NEUROD2, PEAK3, RAB42, RANBP3L, RGS19, SASS6, SHMT1, SPTAN1, UNC5D, WNT9A, ZNF292

Column: NIHMS1554664-supplement-Sup_DataSet_4.xlsx-GO_BD_AB-Unnamed_330
Genes (20): ARMS2, BCL2L1, CCL11, CCNB2, CHMP4C, FXYD1, FZD1, GRIN2C, H1-0, LITAF, MTOR, MUS81, NRG1, OSR1, PARVA, RIMKLA, SFMBT1, TMF1, TRAT1, TUBB4B

Column: NIHMS1554664-supplement-Sup_DataSet_4.xlsx-GO_BD_AB-Unnamed_331
Genes (20): BCL2, CADPS, CD3E, CNOT9, COMMD3-BMI1, DGKI, DHFR2, DNAAF5, FMNL3, ITGB3, KIT, LRRK2, MYBPC1, MYO1C, PAX5, PIK3R1, PITX2, RASGRP1, SKI, TNKS

Column: NIHMS1554664-supplement-Sup_DataSet_4.xlsx-GO_BD_AB-Unnamed_332
Genes (18): AGAP5, ALOXE3, CAMK2N2, CEBPB, DPYSL5, EYA3, IHO1, MYL6B, NOS1AP, NRAP, NUGGC, RPL32, SAP30, SKI, SUN1, TAMALIN, TCF4, TSLP

Column: NIHMS1554664-supplement-Sup_DataSet_4.xlsx-GO_BD_AB-Unnamed_333
Genes (17): ALOX12B, CCL19, CDK5, FGF19, GIMAP5, GRHL3, GSTM2, IL9, MYL4, MYO18A, NR1I2, PRKCD, RANBP3L, RAPGEF6, SUCLG2, TOP6BL, ZNF239

Column: NIHMS1554664-supplement-Sup_DataSet_4.xlsx-GO_BD_AB-Unnamed_334
Genes (18): ABCG4, AGFG1, ALOX15B, ARL9, ATP6V0D1, CDC25A, CITED2, DENND2D, EPHA5, FCER1G, MAFG, MYO6, POLR3A, PPP1R9A, STIMATE, TDRD12, TMEM67, TPM2

Column: NIHMS1554664-supplement-Sup_DataSet_4.xlsx-GO_BD_AB-Unnamed_335
Genes (18): ARNT2, CALM3, CCAR2, CCNA2, CDC42EP3, DAPK1, ISL2, LAT, LEMD3, MSRB1, NET1, RABL6, RICTOR, SCGB1A1, SEPHS2, TBX20, WASHC5, ZGPAT

Column: NIHMS1554664-supplement-Sup_DataSet_4.xlsx-GO_BD_AB-Unnamed_336
Genes (18): BTC, CCDC28B, CDK5, CYP8B1, DAPK1, DNAAF2, FIS1, HES5, MYOZ3, PDLIM7, RALGAPA1, RCSD1, RPS3, SPON2, SPTA1, SRD5A1, TMCC1, WNT9B

Column: NIHMS1554664-supplement-Sup_DataSet_4.xlsx-GO_BD_AB-Unnamed_337
Genes (18): ABRAXAS2, ANXA6, ARHGAP35, DHTKD1, DRD2, GCGR, HEY1, HRAS, LRRC10, RELA, RUNX1, SKP2, SLMAP, SPATC1L, SRC, UBE2C, YWHAZ, ZBTB14

Column: NIHMS1554664-supplement-Sup_DataSet_4.xlsx-GO_BD_AB-Unnamed_338
Genes (18): ARHGEF3, CAPZA2, CENPS, CEP295, CHRNB2, CRHBP, ITGB2, PCNT, PPP3R1, PRKAG1, RAB40C, RIN1, SHH, SVIL, SYK, TKFC, TRMT112, ZNF536

Column: NIHMS1554664-supplement-Sup_DataSet_4.xlsx-GO_BD_AB-Unnamed_339
Genes (18): ADCY5, AIMP1, ANKRD2, ARHGAP1, BRSK1, CCNE2, CEP57, DVL3, GPER1, INF2, IRGM, KLHL27, NKIRAS1, SHMT2, SPTBN4, SREBF2, TIRAP, TNIP1

Column: NIHMS1554664-supplement-Sup_DataSet_4.xlsx-GO_BD_AB-Unnamed_340
Genes (18): ADI1, AP2M1, CCDC116, CDK5, DNM3, JAML, KCNMB1, MON1A, MYO5A, NME2, PDCD4, PHACTR4, PPP2R2D, RORB, SPRED1, TBC1D10C, VEGFB, WEE1

Column: NIHMS1554664-supplement-Sup_DataSet_4.xlsx-GO_BD_AB-Unnamed_341
Genes (18): A2M, ADRA2A, AVPR1A, CCNF, CXCR5, EGFR, ERCC4, GRIN2C, HDGFL3, MYORG, PLA2G4B, PYCR1, RANBP3L, SOX18, SPIRE2, SPTAN1, TAS1R1, TUBA3C

Column: NIHMS1554664-supplement-Sup_DataSet_4.xlsx-GO_BD_AB-Unnamed_342
Genes (17): ABAT, BAG5, CCDC68, CD226, CFL2, HCRT, MAFB, MAPKAPK2, P2RY11, PARVA, RABEP2, SHC1, STK38L, STRA8, TLR1, TOM1L2, WDR41

Column: NIHMS1554664-supplement-Sup_DataSet_4.xlsx-GO_BD_AB-Unnamed_343
Genes (18): ACSM5, ANG, ATL1, AURKAIP1, DISC1, E2F4, FRS2, IL18, IL6R, INS, JUN, MYO1C, NDEL1, RHOBTB3, SHANK1, STAR, TLR6, TSC1

Column: NIHMS1554664-supplement-Sup_DataSet_4.xlsx-GO_BD_AB-Unnamed_344
Genes (18): ACSM2A, ADAM8, ANKRD2, BBS5, BMERB1, CCR5, CHMP6, CNGA1, CRH, IL3, LRP5, MAPK7, MC1R, MYBPHL, MYL4, ONECUT3, RIC8A, ZHX3

Column: NIHMS1554664-supplement-Sup_DataSet_4.xlsx-GO_BD_AB-Unnamed_345
Genes (17): ADAM17, ALDH1A3, ALS2CL, ARPC1A, BNIP3, CXCL16, GPN1, GRIN2B, HIF1AN, IVL, MTDH, PCLAF, PLPP3, PRKCB, RALGAPA1, SYTL3, TPM2

Column: NIHMS1554664-supplement-Sup_DataSet_4.xlsx-GO_BD_AB-Unnamed_346
Genes (16): ARC, ASPNAT, AVPR1A, BANK1, CDC26, HIPK1, MICAL3, NPAS4, NR6A1, NTN3, NUDT16, PLK1, PRKAA2, SCRT2, SNX18, TAGAP

Column: NIHMS1554664-supplement-Sup_DataSet_4.xlsx-GO_BD_AB-Unnamed_347
Genes (16): ANKRD1, CNTD1, COPS2, DRAXIN, EBF2, FZD4, MAP1A, MERTK, MICALL2, MSRB1, OPA1, PPARA, PPP4R2, RCC2, SMAD3, TWF2

Column: NIHMS1554664-supplement-Sup_DataSet_4.xlsx-GO_BD_AB-Unnamed_348
Genes (17): ABCA1, CD96, CDC42BPB, CEBPD, DDIT3, ELMOD2, ENTPD5, FMN1, FRS2, GOLGA2, GPRC5B, HORMAD2, PAK1, SPICE1, TGM2, VCAM1, WNT4

Column: NIHMS1554664-supplement-Sup_DataSet_4.xlsx-GO_BD_AB-Unnamed_349
Genes (16): CDC42EP4, CEBPA, CENPS, CORO7, CRK, CYRIB, DNAAF19, ENO4, GREM1, HMGA2, KIF15, MIEF2, RANBP17, RCSD1, STOML2, VANGL2

Column: NIHMS1554664-supplement-Sup_DataSet_4.xlsx-GO_BD_AB-Unnamed_350
Genes (17): CAMK2N2, CAPZA2, CEBPG, DISC1, DPYD, FGD6, FOXD1, HASPIN, KATNAL2, LMX1A, MYH4, NOD2, PDCD4, RAB12, RET, SMAD2, SMAD3

Column: NIHMS1554664-supplement-Sup_DataSet_4.xlsx-GO_BD_AB-Unnamed_351
Genes (17): ARHGAP45, ARHGEF40, CDK12, CLCF1, DCTN1, FBXO22, FRZB, GIMAP1, HOXA10, IL18, MCOLN2, MYO15B, NCKAP5L, POC1A, S100A9, SH2B1, UROS

Column: NIHMS1554664-supplement-Sup_DataSet_4.xlsx-GO_BD_AB-Unnamed_352
Genes (14): ANGPT1, CACNB3, CEP44, DNAAF3, DRAP1, FOXO1, HACD4, HPS6, IGF2, NRAS, RNF212, S100A12, SCRIB, STK38L

Column: NIHMS1554664-supplement-Sup_DataSet_4.xlsx-GO_BD_AB-Unnamed_353
Genes (14): AKR1C3, ARL2, BNIP3, CDK2AP2, EEF2, F2R, FRS2, FZD5, GEN1, PROK2, RANBP3L, TAX1BP3, THRB, WNT3A

Column: NIHMS1554664-supplement-Sup_DataSet_4.xlsx-GO_BD_AB-Unnamed_354
Genes (14): AP2A1, BOK, C2CD3, CCL13, CTNNB1, CXCR1, EIF4E, GBP5, GBP7, MCMDC2, MYL5, PRKCB, PYGO2, ZNF12

Column: NIHMS1554664-supplement-Sup_DataSet_4.xlsx-GO_BD_AB-Unnamed_355
Genes (15): ADORA1, AP1G1, ARL16, CD28, CTNNB1, LY96, MYBPHL, NFASC, NR2C2, OGDHL, PHAX, POU4F2, RBPJ, RGMA, SACK1B

Column: NIHMS1554664-supplement-Sup_DataSet_4.xlsx-GO_BD_AB-Unnamed_356
Genes (15): ARPC1A, AURKB, CAVIN2, COL3A1, DCAF13, GNAT3, JUN, MYO5A, NR3C2, PRICKLE2, RABGEF1, SGSM1, SPTA1, TRAPPC6B, ULK4

Column: NIHMS1554664-supplement-Sup_DataSet_4.xlsx-GO_BD_AB-Unnamed_357
Genes (15): AKR1C2, APBB2, C14orf39, CCDC88B, ELOVL2, EPHB3, FMN1, HK1, NPNT, RAB6C, RYK, STAT3, TBC1D2B, TMEM67, ZHX2

Column: NIHMS1554664-supplement-Sup_DataSet_4.xlsx-GO_BD_AB-Unnamed_358
Genes (15): AKR1C4, ARL17B, GRIK3, HOOK3, IL17RC, MYZAP, NODAL, PLCB1, POU4F1, RRS1, SEMA4C, TAF7, TBC1D16, TNIP2, WRN

Column: NIHMS1554664-supplement-Sup_DataSet_4.xlsx-GO_BD_AB-Unnamed_359
Genes (14): CALR, CXCL3, IRGM, MALRD1, MTCL1, MYO5B, PRG3, RGS6, SENP2, TAS1R2, TRIM49, TTC8, VAMP5, ZFP36L2

Column: NIHMS1554664-supplement-Sup_DataSet_4.xlsx-GO_BD_AB-Unnamed_360
Genes (15): ABRAXAS2, CEP120, CXCL10, CXCL5, DAB2, GRM5, MYH4, NME1, PITX2, RCC1, RGS7, SEPTIN1, TECRL, TRAPPC9, UBE2L6

Column: NIHMS1554664-supplement-Sup_DataSet_4.xlsx-GO_BD_AB-Unnamed_361
Genes (13): ALX1, ARHGEF37, BCL2L11, DAPK3, HACD2, KCNAB1, MAPK13, ODAD2, PPBP, RCC1, ROR2, STOX1, TERT

Column: NIHMS1554664-supplement-Sup_DataSet_4.xlsx-GO_BD_AB-Unnamed_362
Genes (14): ATF5, BMP6, CCDC125, FPGT, GHRL, GRIK2, LTC4S, MEIOC, MIGA1, PF4, RAPSN, RGS14, RILP, WNT10B

Column: NIHMS1554664-supplement-Sup_DataSet_4.xlsx-GO_BD_AB-Unnamed_363
Genes (13): ACSM4, CCDC38, CXCL1, DACT2, HMHB1, HNRNPU, IQGAP3, MAPK15, NPM1, PTK2, RAB3IL1, RGS14, ZFPM2

Column: NIHMS1554664-supplement-Sup_DataSet_4.xlsx-GO_BD_AB-Unnamed_364
Genes (14): ADAP2, CEP295, F11R, FADS3, GPR3, H2AC25, MOBP, NR4A2, PTAFR, PTK2, RYK, SHH, TUBB3, VGLL2

Column: NIHMS1554664-supplement-Sup_DataSet_4.xlsx-GO_BD_AB-Unnamed_365
Genes (13): ARF4, CCDC8, CCR1, CEP57, CHRNB1, DHFR, EFNA5, EXT1, FCER1G, NEUROG1, NPR1, PID1, SOX17

Column: NIHMS1554664-supplement-Sup_DataSet_4.xlsx-GO_BD_AB-Unnamed_366
Genes (13): APOA2, APOC2, CDK5, CHD3, FOS, HINT1, LIMK2, PRKCA, PRKCD, PRKG1, RHOH, TDRKH, ZFYVE19

Column: NIHMS1554664-supplement-Sup_DataSet_4.xlsx-GO_BD_AB-Unnamed_367
Genes (13): AIMP1, CNTROB, CTHRC1, KCNB2, KRT8, LEO1, MIF, NTF3, RAD51B, RUNX1, TRAPPC11, WNT3A, YWHAG

Column: NIHMS1554664-supplement-Sup_DataSet_4.xlsx-GO_BD_AB-Unnamed_368
Genes (13): CDH2, GFRA2, HMGB2, HOGA1, IGF2BP1, LY96, MAFA, NDEL1, PDCD6IP, RASA3, SMAD1, TEX19, WNK2

Column: NIHMS1554664-supplement-Sup_DataSet_4.xlsx-GO_BD_AB-Unnamed_369
Genes (13): AMACR, ARHGAP30, CDH2, CDK19, CEP97, GABARAP, ITGA2, NKX2-5, PGLYRP3, PLEKHA7, SGCD, STXBP6, VCP

Column: NIHMS1554664-supplement-Sup_DataSet_4.xlsx-GO_BD_AB-Unnamed_370
Genes (13): AMER2, ARAP1, ATF7, CAVIN4, DCLK2, EIF6, EPGN, F2RL1, FZD7, H3C13, PCLAF, SPON2, TBC1D10B

Column: NIHMS1554664-supplement-Sup_DataSet_4.xlsx-GO_BD_AB-Unnamed_371
Genes (13): ADRA2C, AKAP13, DACT1, DCTN5, DECR2, P2RY12, PKHD1, PLCB1, PPARGC1B, SEMA4D, SHH, SOCS5, TNFRSF13C

Column: NIHMS1554664-supplement-Sup_DataSet_4.xlsx-GO_BD_AB-Unnamed_372
Genes (12): CEP57L1, DEFB1, FOXN2, GRIP1, H2AC20, MAP6, NDRG2, PGAM1, PLK1, PTK2, RINL, UBASH3A

Column: NIHMS1554664-supplement-Sup_DataSet_4.xlsx-GO_BD_AB-Unnamed_373
Genes (13): AGRN, BCL2L1, CDK5, DIS3L, DNAI2, FRAT1, H2AC21, INS, MX2, NLRP4, NODAL, RGPD8, S1PR1

Column: NIHMS1554664-supplement-Sup_DataSet_4.xlsx-GO_BD_AB-Unnamed_374
Genes (12): AGAP4, AMOTL1, CHEK2, FBXO32, GBX1, H2BC21, HDAC3, NLRX1, NRG4, NUDT21, PTEN, SOSTDC1

Column: NIHMS1554664-supplement-Sup_DataSet_4.xlsx-GO_BD_AB-Unnamed_375
Genes (13): BRD7, C15orf62, CFAP46, CHD7, HSF1, IL6R, KNTC1, LRP8, MYRIP, QARS1, RAB8A, ST20-MTHFS, SYK

Column: NIHMS1554664-supplement-Sup_DataSet_4.xlsx-GO_BD_AB-Unnamed_376
Genes (12): BTRC, DENND5B, HSF1, KRT19, NCKAP5L, P4HB, PGLYRP2, RAD9A, RALGAPA2, RSPH9, TTC8, WNT9B

Column: NIHMS1554664-supplement-Sup_DataSet_4.xlsx-GO_BD_AB-Unnamed_377
Genes (12): AKAP13, C2CD3, GABRB3, LRRK2, MOS, OTX2, PBX1, PRKN, PTEN, RELA, RPS6KA4, STC1

Column: NIHMS1554664-supplement-Sup_DataSet_4.xlsx-GO_BD_AB-Unnamed_378
Genes (12): CCDC63, CTNNB1, DRGX, IL23R, ILK, NRTN, RAD51D, RHOD, RUNX1, SLC51B, TBC1D28, USP19

Column: NIHMS1554664-supplement-Sup_DataSet_4.xlsx-GO_BD_AB-Unnamed_379
Genes (12): CCDC88B, CKS1B, HINFP, L3MBTL1, NETO1, NLRP3, PLEKHG4, PLEKHG5, RET, RXRA, SPON2, TNKS

Column: NIHMS1554664-supplement-Sup_DataSet_4.xlsx-GO_BD_AB-Unnamed_380
Genes (12): CHD2, DAG1, HOOK3, JAM3, KRT10, LEO1, MAP3K11, NR2F6, PSMD13, RASGRP4, SLAMF6, SRGAP3

Column: NIHMS1554664-supplement-Sup_DataSet_4.xlsx-GO_BD_AB-Unnamed_381
Genes (12): CHRFAM7A, CMTM5, CNP, CSPG4, GNB2, KATNA1, MAPKAPK2, MPLKIP, MYBL1, PRMT2, PRTN3, WFIKKN2

Column: NIHMS1554664-supplement-Sup_DataSet_4.xlsx-GO_BD_AB-Unnamed_382
Genes (12): ADAMTS13, AXIN2, FRS2, HTR3A, JUP, KIF18B, NF1, PDZD7, PLK3, RASGRP1, RBM4, REL

Column: NIHMS1554664-supplement-Sup_DataSet_4.xlsx-GO_BD_AB-Unnamed_383
Genes (12): ADCY6, CEP120, CEP19, INHBB, MAP3K11, MAPK7, MAPT, MESP1, RGPD4, SAFB, TCAP, TEAD1

Column: NIHMS1554664-supplement-Sup_DataSet_4.xlsx-GO_BD_AB-Unnamed_384
Genes (12): ARHGEF12, ATF5, ATP2A2, BRSK2, FZD5, GREM1, NET1, NRN1L, PAQR6, SIRT7, STX3, ZBTB4

Column: NIHMS1554664-supplement-Sup_DataSet_4.xlsx-GO_BD_AB-Unnamed_385
Genes (12): BRSK2, CCR5, CEP135, FANCA, GLMN, GREM1, H3-5, INAVA, RGS14, SMAD3, SPTBN2, SRGAP1

Column: NIHMS1554664-supplement-Sup_DataSet_4.xlsx-GO_BD_AB-Unnamed_386
Genes (12): CLIC4, CTBP2, DCTN2, DDIT3, DENND4A, FANCM, FOXH1, GPRC5B, H2AX, IFI16, SMAD3, STMN3

Column: NIHMS1554664-supplement-Sup_DataSet_4.xlsx-GO_BD_AB-Unnamed_387
Genes (12): AIM2, CACNB3, CCDC8, CDC42SE1, CKAP5, KIF5C, NANOS2, NPPA, RALGAPA2, RIN1, SSTR5, TRAF6

Column: NIHMS1554664-supplement-Sup_DataSet_4.xlsx-GO_BD_AB-Unnamed_388
Genes (12): ATG13, BTC, CKAP2L, CX3CR1, DAPK3, FZD9, IL17RC, NUPR1, PRKAA2, S100A10, SLX4, TTLL11

Column: NIHMS1554664-supplement-Sup_DataSet_4.xlsx-GO_BD_AB-Unnamed_389
Genes (12): BRINP3, CCNE2, CDK5R1, DENND6A, FOXC2, GBX2, LRRC45, LRRK2, MTOR, NXN, PF4, SYCP2

Column: NIHMS1554664-supplement-Sup_DataSet_4.xlsx-GO_BD_AB-Unnamed_390
Genes (12): ARHGAP11A, BDNF, GFI1, GFRA2, IGFBP6, KCTD13, PTPN2, SUPT5H, SYCP2, TAPT1, UCN, WDR73

Column: NIHMS1554664-supplement-Sup_DataSet_4.xlsx-GO_BD_AB-Unnamed_391
Genes (12): ARHGAP1, ARHGEF15, BASP1, CDK5R1, CHD3, GDNF, GEN1, NLRP3, SUPT3H, TMEM88, XRCC2, ZC3H12A

Column: NIHMS1554664-supplement-Sup_DataSet_4.xlsx-GO_BD_AB-Unnamed_392
Genes (12): AURKB, BAP1, CNTROB, FICD, IL24, RGPD4, SEMA4C, SMCR8, SOST, SOX11, TBC1D10C, TCF4

Column: NIHMS1554664-supplement-Sup_DataSet_4.xlsx-GO_BD_AB-Unnamed_393
Genes (12): CLDN1, DENND2C, DNHD1, FAM161A, H2BC26, HMGB2, HNRNPA0, IL12A, MAMSTR, PIWIL2, RUNDC1, SDHAF2

Column: NIHMS1554664-supplement-Sup_DataSet_4.xlsx-GO_BD_AB-Unnamed_394
Genes (12): ATP1A1, BNIP3, CDK1, CHML, DDB1, GRB2, IL15, LGALS9, MAFG, RAD54B, SEPTIN1, TRIM72

Column: NIHMS1554664-supplement-Sup_DataSet_4.xlsx-GO_BD_AB-Unnamed_395
Genes (12): CD28, CTNNB1, EME2, F2RL1, INPP5B, MAP2K1, MYOZ1, PDGFA, PKHD1, RCC1, RNF152, ZC3H12A

Column: NIHMS1554664-supplement-Sup_DataSet_4.xlsx-GO_BD_AB-Unnamed_396
Genes (12): AGAP6, BCL2L1, CCDC66, DMBX1, DNM3, EFNA1, ERBB4, HEYL, RBPJ, RCC2, SMCR8, TLR3

Column: NIHMS1554664-supplement-Sup_DataSet_4.xlsx-GO_BD_AB-Unnamed_397
Genes (12): AXIN2, CSF2, CXCL10, EPS8L2, MAP6D1, MARCHF5, MSC, PTPN11, RACK1, RPS7, TAF13, UVSSA

Column: NIHMS1554664-supplement-Sup_DataSet_4.xlsx-GO_BD_AB-Unnamed_398
Genes (12): CGAS, CXCL11, H2AZ1, H4C16, HCLS1, IGSF22, MACROD2, MAPK15, ROR2, SYCP1, TBC1D8, ULK1

Column: NIHMS1554664-supplement-Sup_DataSet_4.xlsx-GO_BD_AB-Unnamed_399
Genes (12): CALR, CHAMP1, CSNK1G1, GRB2, MZT2A, NPM1, P2RY12, PAK2, PGRMC2, RGL3, SYK, TPM2

Column: NIHMS1554664-supplement-Sup_DataSet_4.xlsx-GO_BD_AB-Unnamed_400
Genes (12): ALS2CL, CAMP, CD3E, DENND1B, EGR3, NDRG2, OPA1, RNASE2, RSPO1, SACK1H, SETD2, TNKS

Column: NIHMS1554664-supplement-Sup_DataSet_4.xlsx-GO_BD_AB-Unnamed_401
Genes (12): ADRB2, ANKRD2, ARHGAP19, CENPW, CEP97, ERBB4, HMGB2, MAP3K11, PRKAG1, PTK2, SMC5, ZBTB18

Column: NIHMS1554664-supplement-Sup_DataSet_4.xlsx-GO_BD_AB-Unnamed_402
Genes (11): FES, HAP1, IL15, LCK, PRC1, PTAFR, RCC2, SERPINB7, SIPA1, ZEB2, ZFPM1

Column: NIHMS1554664-supplement-Sup_DataSet_4.xlsx-GO_BD_AB-Unnamed_403
Genes (12): ARL2, CAV3, CHRNA5, CLEC4E, CXCL8, GAS6, H2BC18, INF2, ITGA2, NKX2-6, PLK3, RCC1

Column: NIHMS1554664-supplement-Sup_DataSet_4.xlsx-GO_BD_AB-Unnamed_404
Genes (11): B2M, CEP19, CSF2, DAZAP2, FGD6, GPR183, KLRK1, MYL11, MZT1, NLGN1, SKA2

Column: NIHMS1554664-supplement-Sup_DataSet_4.xlsx-GO_BD_AB-Unnamed_405
Genes (12): BBS1, CEP63, CTNND2, FZD2, PAK2, ROBO1, SOX18, SPDYE4, SPIRE2, STAT6, TAX1BP3, TBXT
